Paper: PMC13447510
Source: Rummagene, which extracts columns of genes from supplementary tables. Genes are given as human symbols even where the study used another organism, and not in the table's order.

Column: sj-xlsx-2-jcb-10.1177_0271678X261471282.xlsx-Figure_1-Microglia_markers
Genes (8): C1QA, CX3CR1, GPR34, OLFML3, P2RY12, SALL1, TGFBR1, TMEM119

Column: sj-xlsx-2-jcb-10.1177_0271678X261471282.xlsx-Figure_1-Classical_monocyte_markers_Villani_et_al
Genes (96): ACSL1, AGTRAP, ALDH1A1, APLP2, AQP9, ASGR1, BNIP3L, BST1, C5AR1, CCR1, CD14, CD163, CD300E, CD36, CD93, CDA, CDC42EP3, CEBPD, CLEC4E, CLEC7A, CLMN, CPM, CR1, CREB5, CRISPLD2, CSF3R, CTSA, CTSD, CYP1B1, DMXL2, DOK3, DPYD, DUSP6, DYSF, ETS2, F13A1, FCAR, FCGR1A, FCGR2A, FCN1, FNDC3B, FPR1, G0S2, GAS7, GASK1B, HPSE, IER3, IL1B, IRAK3, IRS2, ITGAM, ITGB2, KCNE3, LILRA6, LRP1, LYZ, MEGF9, MPP7, NAIP, NCF1, NFAM1, NLRP12, NLRP3, PELI1, PER1, PFKFB3, PHF21A, PLAUR, PLBD1, PLD3, PLEKHM1, PTAFR, PYGL, QPCT, RAB27A, S100A12, S100A8, S100A9, SCPEP1, SDCBP, SLC11A1, SLC2A3, SMN1, SOD2, STAB1, TKT, TLR2, TLR4, TLR8, TNFAIP3, TOM1, TREM1, UPP1, VCAN, VNN2, ZBTB16

Column: sj-xlsx-2-jcb-10.1177_0271678X261471282.xlsx-Figure_1-Nonclassical_monocyte_markers_Villani_et_al
Genes (21): ADGRE1, APOBEC3A, ASAH1, BIRC3, C3AR1, CAMKK2, CD300C, CD83, CX3CR1, CYTIP, FBP1, KLF2, LAIR2, LILRB1, LIPA, PLIN2, RASGEF1B, SIGLEC10, TSPAN14, TTYH3, XYLT1

Column: sj-xlsx-2-jcb-10.1177_0271678X261471282.xlsx-Figure_1-pDC_markers_Villani_et_al
Genes (332): ABCA2, ABCA7, ABHD15, ABI2, ADA, ADAM19, ADGRG5, AFG2A, AHCY, AHI1, AHNAK2, ALDH5A1, ALG2, ALOX5AP, ANKRD36, ANKRD36B, ANKS3, APP, ARHGEF4, ARL6IP6, ASPH, ATP13A2, ATP2A3, B4GALT1, BCL11A, BEX4, BLNK, BTAF1, CAPN15, CARD11, CCDC50, CCDC69, CCR2, CCS, CD164, CD2AP, CD99, CDCA7L, CEP135, CLCN5, CLEC4C, CLIC3, CLN8, CMKLR1, CNP, COBLL1, COL24A1, CREB3L2, CRIM1, CRYM, CSF2RB, CSNK1E, CTNS, CTSB, CUX2, CXCR3, CYB561A3, CYP46A1, CYSLTR1, CYTH4, DAAM1, DAB2, DAPK2, DCK, DCPS, DENND5B, DERL3, DHRS7, DHTKD1, DPPA4, DSN1, DUSP5, EFHC1, EGLN3, EIF4A3, EMB, EPHB1, ERN1, ERO1B, ERP29, FAABTP, FCHSD2, FHIP1A, FKBP2, FLNB, FMNL3, FOXRED2, FUT7, FZD3, GAB1, GALNT2, GAPT, GAS6, GGA2, GLCE, GNG7, GPM6B, GPR183, GZMB, HERPUD1, HIGD1A, HNRNPA1L2, HPS4, HSP90B1, IDH3A, IFI44L, IFNLR1, IGFBP3, IGFLR1, IL3RA, IQGAP2, IRF2BP2, IRF4, IRF7, IRF8, ITGAE, ITM2C, ITPR1, ITPR2, JCHAIN, KANK1, KIRREL3, KRR1, KRT5, LAIR1, LAMP5, LGMN, LILRA4, LILRB4, LIME1, LMAN1, LRP8, LRRC36, LTB, LY9, MAGED1, MAN2B1, MAP1A, MAP2K6, MAP4K4, MAPKAPK2, MCOLN2, MDFIC, MDN1, MEF2D, MFSD2A, MGAT4A, MIF4GD, MILR1, MRPL36, MS4A6A, MYB, MYBL2, MYO1E, MZB1, N4BP2, N4BP2L1, NAPSA, NCF1, NEK8, NFATC2IP, NFX1, NGLY1, NIBAN3, NICN1, NOP56, NOTCH4, NPC1, NPC2, NRP1, NUCB2, OCLN, OFD1, OGT, P2RY14, P2RY6, P4HB, PACSIN1, PAFAH2, PAIP1, PAPLN, PARK7, PARP10, PCMTD1, PCNX1, PCYOX1, PDCD4, PDIA4, PFKFB2, PFKP, PHC3, PHEX, PHLPP2, PIK3CD, PLAAT3, PLAC8, PLD4, PLP2, PLXNA4, POLB, PPARA, PPFIBP1, PPM1J, PPM1K, PPP1R14B, PPP6R1, PTCRA, PTK7, PTPRCAP, PTPRS, QDPR, RABGAP1L, RASD1, RCL1, RIOX2, RNASE6, RNASEH2B, RNASET2, RNF5, RRBP1, RREB1, RUBCN, RUBCNL, RUNX2, S100PBP, SBDS, SCAMP5, SCARB2, SCN9A, SEC11C, SEC61A1, SEC61B, SEC61G, SEL1L3, SELENOS, SELL, SERPINF1, SERTAD2, SETBP1, SFT2D2, SGSM3, SIDT1, SIT1, SIVA1, SLA2, SLC12A2, SLC12A3, SLC15A4, SLC20A1, SLC23A2, SLC2A1, SLC33A1, SLC35E2B, SLC38A1, SLC38A2, SLC3A2, SLC7A11, SLC7A5, SMC6, SMPD3, SND1, SNRNP25, SNRPN, SORL1, SP4, SPART, SPCS1, SPIB, SPICE1, SPNS3, SPON2, SRPRA, SSR4, ST3GAL2, ST3GAL4, ST6GALNAC4, STAMBPL1, STMN1, STRBP, STT3A, SULF2, SUSD1, SYS1, TACC1, TASP1, TATDN3, TAX1BP3, TBC1D4, TBCC, TCF4, TCL1A, TEX2, TGFBI, TGFBR2, TLR7, TMEM109, TMEM63A, TMIGD2, TNFAIP3, TNFRSF21, TP53I11, TP53I13, TPM2, TPST2, TRAF4, TRAM1, TRDMT1, TRIM74, TRRAP, TSPAN13, TSPAN3, TTC24, TUBB6, TULP4, TUT4, TXN, TXNDC5, UBA5, UBE2J1, UGCG, USP11, USP24, VAMP1, VEGFB, VIPR2, ZBTB33, ZDHHC17, ZDHHC4, ZFAT, ZFYVE26, ZNF506, ZNF527

Column: sj-xlsx-2-jcb-10.1177_0271678X261471282.xlsx-Figure_1-cDCA_markers_Villani_et_al
Genes (29): ADAM8, AREG, CACNA2D3, CCR6, CD1C, CD1D, CD1E, CD2, CD33, CLEC10A, CLEC17A, CLEC4A, CLIC2, CREB5, ENTPD1, ETS2, FCER1A, FCGR2B, ITGA5, MBOAT7, NOD2, NR4A2, PEA15, PER1, PID1, PTAFR, PTGS1, SLC2A3, SMN1

Column: sj-xlsx-2-jcb-10.1177_0271678X261471282.xlsx-Figure_1-cDCB_markers_Villani_et_al
Genes (55): ADAM15, ANXA1, AOAH, ASGR1, BST1, CD14, CD163, CD1D, CD36, CES1, CLEC10A, CREB5, CSF3R, CSTA, EREG, F13A1, FCER1A, FCN1, FPR1, HBEGF, HNMT, IL13RA1, IL1B, IL1RN, IL27RA, ITGA5, LAT2, LMNA, LYZ, MGST1, MICAL2, MNDA, MPP7, MTMR11, NAIP, NFE2, NLRP12, NLRP3, NOD2, NR4A2, PID1, PLBD1, PTAFR, RAB27A, RAB3D, RETN, RNASE2, S100A12, S100A8, S100A9, SLC2A3, SMN1, STING1, TREM1, VCAN

Column: sj-xlsx-2-jcb-10.1177_0271678X261471282.xlsx-Figure_1-DAM_markers_Silvin_et_al
Genes (8): B2M, CCL3, CD63, GPNMB, MAMDC2, SPP1, TREM2, TYROBP

Column: sj-xlsx-2-jcb-10.1177_0271678X261471282.xlsx-Figure_1-DIM_markers_Silvin_et_al
Genes (16): BTG2, CCL4, CD14, CD83, CSF2RA, EGR1, EIF1, FOS, IER2, IL1B, JUN, JUNB, PLAUR, SAT1, TNF, ZFP36

Column: sj-xlsx-2-jcb-10.1177_0271678X261471282.xlsx-Figure_6-TNFR1_genes
Genes (29): ARHGDIB, BAG4, CASP2, CASP3, CASP8, CRADD, DFFA, DFFB, FADD, JUN, LMNA, LMNB1, LMNB2, MADD, MAP2K4, MAP3K1, MAP3K7, MAPK8, PAK1, PAK2, PARP1, PRKDC, RB1, RIPK1, SPTAN1, TNF, TNFRSF1A, TRADD, TRAF2
